Paper: PMC8589348
Source: Rummagene, which extracts columns of genes from supplementary tables. Genes are given as human symbols even where the study used another organism, and not in the table's order.

Column: IID3-9-1631-s001.docx-0-Surfacemarker
Caption: 1:100 and incubated overnight at 4°C sealed with parafilm (for antibodies used see Table **S2**)  Supporting information  Click here for additional data file
Genes (18): CD19, SELL, CXCR3, CCR6, CCR10, MRC1, CD8A, ITGAE, IL7R, FCGR1A, CD27, CD163, CCR7, CD4, CD38, CD14, CRLF2, CD69
